Paper: PMC11442730
Gene lists read by software from the paper's tables and supplementary files (Rummagene). Names were converted to human gene symbols, whatever the organism studied; row order is not kept.

Column: 12672_2024_Article_1399.nxml-Table_2-Genes
Genes (9): KDR, MME, EGFR, KRT7, AMACR, IGF1, GDF15, KCNN3, FLT1

Column: 12672_2024_1399_MOESM1_ESM.xlsx-GSE104749-Gene_symbol
Genes (184): KCTD15, B3GNT8, PHYHIPL, ASPM, CYP3A5, UNC80, AURKB, ALAD, SHROOM1, SOX15, EXO1, HOXD10, CDK1, UBE2C, ADAMTS2, CLCA2, NRXN1, BIRC5, PTGDS, E2F8, ACVRL1, SYT16, YPEL1, HAPLN1, AURKA, SULF1, BICD1, COL10A1, DUOXA1, SKA3, TRIP13, KIAA0319, ECT2, VSNL1, HMGCLL1, NCAPG, RAVER2, CENPF, PLEK2, CCNB1, FRMD5, ANKRD65, ZNF750, SMPDL3B, RNF128, NBL1, NDRG2, CDC45, FAM135A, SPC25, BLM, MUC3B, ALDH3B2, SLC25A15, TPX2, TRPM4, PRC1, KIF18B, CENPU, GSTM2, ARMCX1, DSC3, MGAT5B, SLC14A1, RFPL1, CCDC178, FANCB, RNFT2, ANO4, SOWAHA, UNC5D, LIN7A, PON3, PDE8B, CDC6, FADS2, KITLG, MYC, UHRF1, TRIM29, SLC7A8, CLSTN2, ADGRF1, MELK, BUB1, HMMR, ASPN, VAX2, TTLL7, FAM111B, KCNK3, LBH, CWH43, CCDC8, NUSAP1, CKS2, TFF3, TBL1XR1, DPP4, TGM4, THBS2, CIB4, GSTO2, KCNN3, ITGBL1, CDKN3, PTGER3, SHISA9, DGKA, ST6GALNAC2, TRIB1, SEC14L2, RACGAP1, APLNR, SLC39A2, FTCD, SIDT1, LAMB4, RRM2, GATA3, P2RY1, SRPX, ICA1, MICAL2, VCAN, DLX2, CENPM, STXBP5L, ODAM, CYP3A7-CYP3A51P, GPD1L, HOXD13, OCLN, DEFB132, PRR11, GINS1, DTL, KSR1, ID1, ST8SIA1, EFS, CLCA4, VSIG2, NUF2, PTX3, CAMKK2, CHST9, ZNF367, TMEM132A, JAKMIP1, ANGPT1, MAPK7, RBFOX3, OIP5, CDT1, AQP3, KIF9, SHCBP1, CLMB, KRABD1, SLC16A5, EPHA5, PURA, PBK, TYMS, CD300LG, ID4, PCLAF, MCM4, KLF8, AOX1, GALNT5, DLX1, CYP4F2, PSMD5, COL4A6, KIF4A, FOXQ1, SCPEP1, TOP2A, CPAMD8, NEFH, INHBA, SLC22A17

Column: 12672_2024_1399_MOESM1_ESM.xlsx-GSE46602-Gene_symbol
Genes (420): AURKA, PDXDC1, ACSF2, LAMA3, KLK11, ZNF30, SULF1, TSHZ3, EFS, TMEM45B, MUC3A, CPA6, PDPN, HOXC6, ZNF440, PTP4A3, STC1, AFF3, ARHGEF40, MAGI2, NDRG2, H2AC25, RABEP2, CPM, SV2B, ID4, HOXC4, P3H2, THSD4, FAM43A, PDE11A, AJUBA, PDE8B, GCNT2, FBXO17, ST6GALNAC1, MUC1, TRAF3IP2, NTNG2, PROK1, CSTA, TOP2A, AUTS2, HGD, PLEKHS1, DKK3, CFAP91, CACNA2D1, LAMB3, RGS10, SRM, DLG4, IRS1, SART1, SMOC2, TFCP2L1, MALL, AGR2, SERPINB5, CRYAB, DST, ARHGAP23, TGFB3, GATA3, COL17A1, SLC2A5, FLT1, PDCD2L, CYP3A5, SEMA6D, DNAJC7, SOX4, EML5, SMOC1, ANTXR2, RPL22L1, KIF1A, SHROOM4, BCL2L11, MTSS1, NAB1, ACP3, CGREF1, LSAMP, PKIB, MCOLN2, KIAA1210, CYFIP2, WIF1, RCAN3, F5, PLPP3, CPLX3, NPR2, ANGPT1, MS4A8, RGS17, KRT14, EGFR, ANG, CYP4X1, KCNJ8, RBP7, HPN, ZNF655, HOXD10, CCL2, SFRP4, UBE2B, MMP19, GLYATL1, ZBTB20, PKP1, PEBP4, ANXA2, BORCS5, CLDN3, ST14, KRT23, ZNF483, PDZD8, ZNF532, MEIS2, ZHX2, ADD3, GMDS, GPX3, ZIC2, TRIM29, TMEM252, CRAT, FHL2, KRT15, VWA5A, NBL1, GJB1, DNMBP, UQCC3, LPXN, B3GAT1, PANK2, DNAH5, TTLL12, AFAP1L2, AKIRIN1, SNX22, TARP, COMP, DUOX1, TMEM144, CENPU, SORD, APOC1, ASPN, RECQL4, BICD1, GDF15, NINL, FLRT3, NECTIN1, NSG1, MSMB, RAP1GAP, COL7A1, EPHA5, S1PR5, KIF5C, SIM2, INHBA, ARHGAP33, CYYR1, ARMCX1, PHF14, ELL3, THBS4, NOX4, EPB41L4A, SLC43A1, EFHD1, HIP1, PDLIM5, TMC5, AGTR1, CRACR2B, ETV5, PPP1R14B, PRR15L, CELSR1, TRPM8, GSTM1, NTN4, CCK, ANKH, RNF144A, CHRM1, BIRC5, PARP6, GART, MICAL2, MPZL2, PDK3, CEP15, MGAT4A, ATP8B4, AMOTL1, PLAGL1, NRG1, CLDN7, LPIN1, RAB30, GABBR1, RNASE4, ZNF577, SUPT3H, MB, BST2, EMCN, CRISPLD2, NAV2, ZNF711, SDC1, CSRP2, STON2, FGFR2, COL8A1, ENC1, CITED1, VEGFA, GCNT1, GGT7, CDC14B, GRAMD1A, CARTPT, BCL11A, CDK9, MEOX1, SRD5A2, THY1, CAPG, TRPM4, SFMBT2, MYOF, TMLHE, SULT2B1, ZNF827, SOD3, SKIL, SNAI2, SLC14A1, SH3BGRL2, CREM, LGALS3BP, MRPL4, SCUBE3, DLX1, TP63, REXO2, LGR6, EBP, PGAP1, FHDC1, FAM222A, ATRNL1, ETS2, NUP210, RLN1, AGPAT3, SYT9, PPP1R3B, GREM1, ROR2, AK5, GPR160, ACADL, MYC, AOX1, FADS2, GGA2, SLC18A2, ANOS1, CYP1B1, DPT, CTHRC1, SYNJ2, PDK4, LPAR6, ITGB4, DEFB1, MAZ, PI15, PRKCA, CYP2J2, KCNK3, GAS1, ACSM1, WFDC2, PTGDS, RRM2, COL4A6, CAV2, RAB17, FAM107A, STX19, CHN2, IGF1, MRPL17, ATN1, AOC1, VSNL1, ALDH3B2, CYP4B1, SPATA2, RGCC, COL27A1, SPATA6, MOXD1, LAMP5, GPRC5B, CLIP4, GNB5, KDR, NCAPG, FBP1, GIPR, ECT2, CALD1, PARM1, S100A2, RELN, GPC1, CDKN1C, CD38, DSC3, AMACR, CTSB, PTN, PHLDA1, PRDM8, COL4A5, ATP11B, SYNGR1, USP31, PENK, ZNF81, COL12A1, PPARGC1A, PAK1IP1, TSC22D3, OTUD7B, SLC19A1, RAB39B, PRRG4, TBC1D1, L3MBTL4, STIL, ADIRF, CFD, BASP1, MPPED2, OSBPL6, ALDH3A2, DIPK1B, CXCL14, SIK1, PCDH7, DPYS, CAMKK2, OCLN, ARHGEF26, MCC, CPAMD8, DRC11, NR3C1, NTRK3, WIPF3, GSTM2, SOX7, PDE4B, ARHGAP32, EFEMP1, PCP4L1, KCNH8, REPS2, ZNF394, AVPI1, NEDD9, TLE2, KRT5, ACSS3, CYP3A4, TMEM237, NEK5, BEX1, TMEM121B, ITGBL1, TMEM165, CD177, TRIB3, HIVEP2, MME, FABP5, TNS4, TTC22, C2orf72, IFNLR1, FASN, RAD51B, EDN3, NIPAL3, SACK1B, GMNN, MECOM, MACIR, NEFH, SLC5A1, FOXQ1, PLG, DIO2, PPP1R9A, FMO5

Column: 12672_2024_1399_MOESM1_ESM.xlsx-GSE212215-Symbol
Genes (387): ZWINT, MSRB3, PYCR1, ACACA, MYC, CCNB2, TPX2, BIRC5, DNAH8, ADAM2, ZNF853, DNAH5, PKDCC, CANT1, CYP3A43, PPP1R9A, CLDN7, LTB4R2, SLC19A2, B3GNT6, MMP2, ZBTB14, IYD, KCNC1, ITGA3, ZBTB16, PATE2, ASF1B, SOX18, HIC1, VARS1, NEURL1B, PRAME, DHX34, MSH5, ATG12, SYT4, CLDN8, ZNF239, NT5DC3, ESCO2, ZMAT4, TUBA1A, SDK1, PGF, PNRC1, KCNJ11, NES, TMEM107, LRRC9, PAIP2B, AK5, DACT3, CHRND, SHANK3, CCDC69, COL6A2, LOC102724560, KLK12, DISP3, DNASE2B, SPAG5, TNS1, EFNB1, HBA2, POLE, CLDN3, ARSG, ZNF577, ADAMTS13, PTGDS, TDRD1, MT-ND6, LMO2, CACNA1I, GRHL2, EMP2, CAMKK2, TGFB1I1, FOXO6, NUP210, MYO10, CAMK2B, C9orf152, PCDHA12, SH2B3, ATP2A1, CYBA, DCBLD2, CNN1, PGM5, LRP2, TMEM200B, CBX6, MYH11, SHANK2, MAPK8IP2, FOXC1, EMILIN1, NETO1, NR2F1, JCHAIN, IGFBP7, HBB, CFD, PDLIM5, RARRES1, TFF3, ERAP1, DES, FAM227A, ATP8A2, FHL2, POLQ, EGF, SRCIN1, CFAP57, RASL12, GPC1, DENND6A, PTGIS, SMARCD3, DISP2, PLCD3, B3GNT9, VASH1, TAGLN, CCDC141, HOXC5, DOK4, ZNF141, CHODL, GAS6, MCAM, MXRA7, GOLGA6L1, TRPM4, MTG2, UCK2, SOD3, MIOX, FASN, GJC1, ISX, TWIST2, SEMA6B, FCGRT, ENDOD1, FBXO2, GCNT1, VIM, SCARF1, SLC34A1, AMACR, ELOVL2, AURKB, SPON1, RARRES2, DLD, SYNJ2, TPO, PCSK7, IQGAP3, ITM2B, MT-CYB, ARFGEF3, MREG, PHF8, DEUP1, AKR1C1, KANK2, GRM4, CGREF1, SYNPO, APOL1, FLNA, TGFB3, ADCY3, PHOSPHO1, SIM2, CFAP65, ACSF3, ZNF516, SPEG, CDC42EP1, C1QTNF1, GSTP1, CPNE7, RSBN1L, HJURP, RTKN2, CIT, HOOK3, SLC45A2, CENPN, PLEKHF1, CEBPZOS, ITGA7, KIF18B, ZNF649, MYLK, TDRD5, PLXND1, HFE, SMTN, DDC, SLC22A31, ATP1B1, NHLH2, MYL9, NDN, ATP7B, SYNPO2, ACBD4, IGFBP4, ZEB2, ZNF605, TRIM36, ZFTA, SLC7A11, DTX4, INSYN1, TPM2, MATN2, SPAG6, AOC3, HEYL, ROR2, TLE2, TRPM8, CENPA, SRD5A2, LARGE1, EEF1A2, ELAVL2, HOOK1, CHML, VWA1, TPM1, AKR1C2, MKI67, C8orf34, KCTD17, ANKRD30A, PBK, ERVMER34-1, NOTCH1, ZP1, WNK3, KLHL5, IGLON5, KIFBP, MEX3A, SGTB, BICD1, LMO4, TMEM158, OR14A2, OTUD6B, MYT1L, DHCR24, ATIC, PPP1R16B, GLP1R, ASB2, DBNDD1, TXNDC15, PEX5L, C12orf42, CSPG4, NUSAP1, EHD2, CDCA2, HBA1, CSRP1, UNC5A, MT-ND5, GDF15, CBS, HTRA1, LMOD1, ARHGDIG, CENPF, CLEC11A, TOP3A, MFNG, NEDD4L, USP54, ESAM, MAPK15, ID4, FRMPD3, TRNP1, JPH2, LOC112268458, OTOF, KANK3, ABHD8, ARHGEF26, DIO1, PCDHGA10, TMEM35A, LOC101929805, NKAIN1, CELF5, FAM221A, HACD2, H3-7, PAX2, RGS19, TPTE, ADCY5, BTBD3, NUCLEOLIN, MICALL1, SFTPB, ADGRA2, HCN2, ANKRD65, CHRM3, CLEC5A, MT-ND2, MARVELD1, CDCA8, CDC45, MUC2, KIF6, OSR2, CDC42EP3, EPHA8, PROP1, RRM2, NT5DC2, PHC3, SLC22A24, IGSF9, LOC102723996, SPPL2A, MDH2, LOC105374298, LYNX1, F2RL2, COL28A1, ANXA1, CCNF, CENPC, PRR16, ZNF219, DCHS1, CPPED1, TUBB6, SLC7A1, GNAL, CIMAP1D, ANKRD18A, SLC15A2, RELN, KLK15, WTIP, CAVIN1, ARHGEF25, LOC102723407, PTPRT, NALF2, IQANK1, BNIP1, CXCL9, TESMIN, ANXA6, TOP2A, THBS4, HEPHL1, SLC12A8, CD14, ADAM33, CACNA1D, CYS1, TROAP, ANKRD34B, CMC2, ENOX1, EPHA6, TERB2, VWA5A, KIF14, TMOD3, TMTC4
